Paper: PMC4294130
Source: Rummagene, which extracts columns of genes from supplementary tables. Genes are given as human symbols even where the study used another organism, and not in the table's order.

Column: Table4.DOC-0-Codon
Caption: of 26,162 codons were present in protein-coding genes of DMY chloroplast genome (Supplementary Table **S4**)  Click here for additional data file
Genes (17): GGCT CGA GUCY2C GCG GLYAT AGA MPG GAA TGM2 UGT8 ATM GCA GLS CAT QPCT TSHZ1 SERPINA1
